Paper: PMC13793081
Gene lists read by software from the paper's tables and supplementary files (Rummagene). Names were converted to human gene symbols, whatever the organism studied; row order is not kept.

Column: v1.xml-TABLE_1-Gene_symbol
Genes (6): SERPINF1, HYDIN, SERPINB5, SPAG6, MMP13, CDH2
